Paper: PMC10067847
Source: Rummagene, which extracts columns of genes from supplementary tables. Genes are given as human symbols even where the study used another organism, and not in the table's order.

Column: 41467_2023_37394_MOESM4_ESM.xlsx-Fig_5-Unnamed_1
Genes (5): LPCAT1, AGPAT1, MBOAT7, PLA2G6, LPCAT3
